Source: Rummagene, which extracts columns of genes from supplementary tables. Genes are given as human symbols even where the study used another organism, and not in the table's order.

Genes (294): CCDC18 C1S MS4A15 CNOT8 ELK4 IGSF9B MECP2 PRUNE1 OSBPL9 LOC102724594 MANBA ATG4D PDE6B IMMP1L EXOC1 PRMT7 MDM2 TBL1XR1 TBXAS1 TPK1 PAQR3 CCM2 GET1 TMEM214 HYI LGALS9B TSG101 MCTP1 SIPA1L3 NEDD1 ZIK1 LYPLA1 PLD3 APMAP INTS7 ZNF655 EWSR1 MEIG1 MEIS2 ANKRD36 RAD54B GABPB2 ANAPC16 PGAP2 TEX14 LMO2 CD320 CEP63 RNF216 ARMCX4 C12orf42 RPS24 FAM228B HPS5 LST1 HNRNPH1 FANCI IRF3 RHEB DECR1 SLC6A9 RPS19 SPAG4 CLEC4C MYO18A TBCD SIN3A CANX ZNF91 FARS2 FKRP TMEM220 UBE2D2 CFDP1 ZNF385A CNOT2 TSLIG1 SYCE1L SH3TC1 GTF2H1 MAP2K3 UTP25 ZNF195 GALK2 DNAJC24 NDE1 PPP1R13L GATD1 SKA3 LTBP3 PCNP TRAF4 EML3 CCDC91 ZNG1C EXOG PIGN ERGIC1 NRF1 ITGB3BP MAN2C1 C2orf92 NFATC3 SPRYD3 ATG7 PEX5L NPIPA9 L3MBTL1 ATP2A2 CRIP3 CNR1 FANCA TTC31 CLEC17A PILRB ABCD4 WDSUB1 TRNT1 AIDA PIK3C2A NRSN2 UBE2D4 NACC2 KRIT1 CAP1 STK38L DRC10 CAPS2 STYK1 FBXO38 ASCC2 HDHD5 MLH1 PINX1 DEPDC4 SMPD4 SP2 DNAJC15 UBL7 ITGA10 METTL27 NUGGC MTHFD1 TOP6BL DAG1 PATL2 FBRS NDUFAF6 POMT1 DTX2 ARHGEF9 PARD3 FAF2 IRAK4 NUDCD3 FAM156A TESC CTBP2 TAPT1 KCP NPM2 CIB2 NLGN3 LIPT1 PRSS16 SPOP TFDP2 TCFL5 LARP4 XRRA1 SEC61A2 SETD9 TBCEL MPHOSPH9 ADAMTS13 TROAP EYA2 BORA HERC2 CTIF POLR1D DCHS1 PARVB ELMOD3 ARHGEF1 LYRM9 CAPRIN2 PCNX1 AAK1 NAB1 MRPS28 CCDC92 SMN1 CPEB1 DYRK1A DECR2 DPY19L2 CD44 BAIAP2 STEAP3 ATPAF2 ZNF185 SCUBE1 FTSJ1 LRRC37B EIF2B4 PTPN6 TAF15 FDXR TMEM62 MTRF1 ZKSCAN7 STUB1 NPIPB5 TIMMDC1 LEPROTL1 ANKS3 PEX7 ZNF419 GGA1 ZNF287 CS FNBP1 JUP CFAP44 TBC1D32 APEX1 DCTN1 DERL1 ELOC ADD1 ZNF711 NDUFB5 KLHL24 METTL23 STK33 ABCA5 LYPD6B TSGA10 C1orf159 ST3GAL3 MLLT10 CAPN12 RIF1 DTWD1 TSNAXIP1 HDHD2 NOC2L ZNF322 RPS6KA3 ABHD14A-ACY1 EIF3H FLCN ZNF766 NR3C1 CLHC1 TMEM217 CD53 UROS SEPTIN7 CLEC4A HEXA MCU FAM151B NCOA1 AMPD3 TBC1D5 STX16 ZNF211 ARMC10 RABGGTB GPALPP1 SPIN1 SCARF2 PLEKHM2 GTF2E2 CFAP20DC ZEB1 MTO1 RHOT1 ENOX2 MASTL SLC12A9 NENF NFRKB CD226 IGBP1 METTL3 SUN1 SH3KBP1 EFTUD2 KATNA1 DPEP2 SAXO4
Column: elife-100197-fig5-data1.xlsx-D21_CAvsCtrl-GeneID

Genes (292): TMEM62 ANKRD36 GPALPP1 RPS19 STK38L MCTP1 HEXA TRAF4 FKRP TRNT1 NOC2L LYRM9 HNRNPH1 HYI FARS2 UBE2D2 ZNF766 GTF2H1 MEIS2 ITGA10 JUP NLGN3 SP2 DEPDC4 PARD3 ABCA5 NFATC3 LYPD6B CCM2 CD226 AIDA SPRYD3 TROAP DCHS1 ZNF211 MANBA MCU GET1 CFDP1 PRUNE1 LGALS9B CCDC92 LIPT1 CLEC4A ZNF91 KCP ZNF419 STUB1 ZKSCAN7 LMO2 ARMCX4 LST1 CAPS2 NDE1 MLH1 CNOT2 KRIT1 AMPD3 SH3KBP1 NPM2 EWSR1 IGSF9B ATPAF2 EXOC1 PEX5L EXOG TMEM220 ARHGEF9 TESC MASTL RIF1 RPS24 ATG4D NRF1 DCTN1 PGAP2 METTL27 MAP2K3 SPOP KLHL24 SUN1 PILRB ZNF185 C2orf92 STX16 ELK4 FAF2 PDE6B MTHFD1 HDHD2 NENF PRMT7 ZEB1 CIB2 ZNF385A PARVB LOC102724594 HPS5 NPIPB5 TPK1 CEP63 TIMMDC1 TBCD TSG101 METTL3 UBL7 CCDC18 NPIPA9 SKA3 OSBPL9 EIF3H TBXAS1 RAD54B GTF2E2 CNOT8 NEDD1 GABPB2 TSNAXIP1 FANCI TOP6BL ZNF287 NACC2 CD320 IGBP1 L3MBTL1 TMEM217 ANAPC16 RABGGTB ABHD14A-ACY1 ST3GAL3 TAPT1 TBCEL CAP1 TBC1D5 PATL2 SLC12A9 NR3C1 PIGN CFAP44 TMEM214 CD44 ARHGEF1 CAPN12 DNAJC15 LTBP3 ATG7 RHEB PPP1R13L EML3 FTSJ1 LYPLA1 MS4A15 NFRKB NAB1 APMAP PCNP DECR1 FBRS BAIAP2 HERC2 SCUBE1 SIPA1L3 MEIG1 ZNF711 C1S MRPS28 MLLT10 EFTUD2 DERL1 DNAJC24 LARP4 ZIK1 TCFL5 INTS7 SCARF2 PAQR3 CANX ANKS3 ELMOD3 SMN1 CNR1 SPIN1 CPEB1 MTO1 DECR2 WDSUB1 EIF2B4 DAG1 MYO18A POMT1 CTIF TBC1D32 DTWD1 IRF3 ABCD4 MDM2 PLD3 SIN3A SLC6A9 FAM156A ARMC10 DPY19L2 DRC10 PEX7 NDUFB5 NUDCD3 PCNX1 STEAP3 ITGB3BP ADD1 SEC61A2 GATD1 SETD9 MTRF1 ADAMTS13 C1orf159 ENOX2 METTL23 TFDP2 TSGA10 TEX14 SH3TC1 UTP25 NRSN2 POLR1D NDUFAF6 XRRA1 RNF216 PIK3C2A ZNF655 ASCC2 UROS DYRK1A UBE2D4 PTPN6 CS FDXR LRRC37B BORA TSLIG1 APEX1 CTBP2 FAM151B ELOC PINX1 FLCN CLEC4C FAM228B CD53 MECP2 SAXO4 IMMP1L PRSS16 PLEKHM2 RPS6KA3 RHOT1 C12orf42 ERGIC1 NCOA1 TTC31 SMPD4 ATP2A2 CLEC17A ZNF322 FANCA STK33 SYCE1L TAF15 LEPROTL1 FNBP1 DPEP2 EYA2 CFAP20DC NUGGC AAK1 FBXO38 GALK2 IRAK4 CLHC1 KATNA1 MPHOSPH9 CRIP3 CAPRIN2 DTX2 HDHD5 SPAG4 TBL1XR1 MAN2C1 GGA1 CCDC91 ZNF195 STYK1
Column: elife-100197-fig5-data1.xlsx-D21_CAvsCtrl-geneSymbol

Genes (308): LOC124906010 COL4A4 DHX30 CDS2 D2HGDH TMEM182 PPIA NAB1 FAM120AOS PDP2 KANK2 CPNE3 EXT2 MLH1 UBQLN1 DYRK1A PIGG MTFR1L CANX SMC4 SIGIRR DDX3X NBPF19 ACP5 PCSK4 SLC7A6 SLC25A26 ELK4 SPG11 LTBP3 INTS7 UBE2D2 CKAP5 SSR2 PABPC1L EPHB6 IRGM PILRB AMZ2 TAOK3 ZNF239 ZNF283 SEPTIN11 FAM81A NSD2 DICER1 NRN1 DRC8 TBCEL TRIM69 CAPN12 ZNF506 ENTPD6 KLHL24 ZBTB7B LOC102724594 TKFC NRG2 CEBPZOS ZNF320 SKA3 SYP AURKA LRRFIP2 MAP2K2 ZNF615 VPS36 GIPC2 NT5C2 POMT1 TSC22D4 CEP250 STARD3NL DTWD1 RRAGD MCRS1 SUOX SEPTIN2 RAPGEF1 AMPD2 EXOC2 VMP1 ACTMAP CAMKK2 IKZF3 NDUFAF6 ZNF195 MCOLN2 PDPK1 WAS POFUT3 UCP2 LRRC59 ADGRD1 METTL8 FGGY TMEM150B ZSCAN12 DENND10 IKBKG FAM78A ATP11A EVL GGA3 RTN3 IFT140 HDX TMEM218 RTF2 LAMA5 PRR13 SFT2D1 RPS6KA3 TASOR2 ADAM15 SRP19 CCDC134 ANKRD24 PVR TMEM161A ZNF133 ETFA ICAM2 RNF121 TEX9 UBL7 LEKR1 ENPP5 LGMN STK33 MAPK6 NBPF12 PLEKHA1 TMEM62 RNASEH2B COPZ2 NENF CFAP70 WDSUB1 SP140 FBL GLT8D2 OSBPL9 IKZF4 TMEM106C LGALS9B TOM1L2 ADPGK FER TVP23C PLGLB1 SIN3A CDK19 RACGAP1 NEMF LRP4 NPIPA6 NFATC2IP NDUFAF5 TNXB SIRAL2 TTC23 MTIF2 FAIM ZSWIM7 GNB1 ZNG1C ABCA10 RHBDD1 AIRIM CYRIB AHSA1 ICAM3 PTPN2 NSUN6 LZTR1 ZNF707 NAP1L1 DDR1 DGLUCY GALNT6 KRABD4 NAAA SLC16A11 GPR141 TFDP2 PXMP2 NCALD SFXN2 TMEM14B PSME3IP1 DNAJC24 KXD1 MCM8 GLS2 DENND1A ZNF280C KANTR DDX55 SEMA4A THAP3 GGA1 TMEM116 AFMID ZFAND6 FBXL5 ATXN3 NUDC ARIH2 ZSCAN32 ZNF45 SPATA6L STAU1 TRMT10B PKIB DTX2 ACTR2 GLT1D1 RPP38 MARCHF7 ENO1 MLLT10 SPIN1 DBNL POLD1 IL18 CLUH APOBEC3G NELFA MYEF2 ZNF605 SYCP2L MYL6 ZNF433 TBCE CFAP251 ARID3B TCFL5 MGST3 SLC41A2 CAMTA1 POLM MVB12A CEP57 PPARA SIPA1L1 FANCI TSNAXIP1 HDAC3 GARNL3 CNKSR2 AP1S2 CLHC1 ABHD11 PGK1 METTL15 NEDD9 CR1 TBC1D5 SFXN5 G6PC3 ATG13 BCS1L GOLT1B NAA20 WASHC2C ICAM5 ACTB ZNF823 RPE TRAPPC12 ELF2 SGCE CD44 TNRC18 MESD IFTAP VOPP1 FAM228B PARP12 XPO1 ZACN ANKRD36B TRAF3IP3 SIVA1 WDR20 ACBD6 AKAP3 NCOA1 LIPT1 CCDC24 DMTF1 NTRK2 DPF3 ATG7 UBIAD1 RANGAP1 MBNL1 NME6 AIDA CRIP3 FAM120B DTYMK CERS4 LRRC8D ABHD12 SMARCA2 ZSCAN31
Column: elife-100197-fig5-data1.xlsx-T21_CAvsCtrl-GeneID

Genes (304): PDP2 UBL7 GALNT6 PVR ADAM15 MBNL1 MLH1 FANCI RPS6KA3 ZACN ELF2 LRRC8D GLT8D2 PGK1 ABCA10 VPS36 AHSA1 PLGLB1 SYP MYL6 NCOA1 FAM78A RAPGEF1 ZBTB7B TMEM161A ZNF195 CAPN12 ZSWIM7 SPIN1 FAM228B VMP1 FAM120AOS LAMA5 EXT2 SIVA1 ABHD11 DNAJC24 CR1 TMEM106C SP140 PPIA UBQLN1 GOLT1B DENND1A SPG11 MATR3 RRAGD PXMP2 NSD2 MCM8 EXOC2 NPIPB3 RANGAP1 CKAP5 NFATC2IP WASHC2C LOC102724594 D2HGDH ZSCAN32 ARIH2 NUDC SLC16A11 MESD SRP19 GLT1D1 ZNF133 MYEF2 TBCE TTC23 FAM120B CDS2 NTRK2 TMEM14B ZNF615 GARNL3 PKIB FER SEMA4A PSME3IP1 RPE FBL TRAPPC12 DTX2 ZSCAN31 DYRK1A WDR20 ZNF320 DDX55 ICAM3 TBCEL COL4A4 MLLT10 DDR1 DRC8 NAB1 DICER1 MCRS1 SIGIRR PPARA DTYMK NDUFAF6 NAA20 SFT2D1 SIPA1L1 STARD3NL IKZF3 FBXL5 TVP23C TNXB CLUH AIRIM GLS2 TAOK3 CFAP251 HDAC3 FGGY SMC4 DPF3 ELK4 ETFA ENTPD6 LIPT1 KANK2 COPZ2 GIPC2 RNASEH2B ICAM5 ZNF823 WAS AKAP3 SPATA6L CNKSR2 KXD1 TOM1L2 ZNF506 HDX OSBPL9 PILRB NRN1 PDPK1 LGALS9B NAP1L1 IFTAP METTL15 CEBPZOS ZNF283 MGST3 NBPF12 NDUFAF5 TMEM218 LRRC59 IKBKG CDK19 WDSUB1 SIN3A MCOLN2 MVB12A TSNAXIP1 SUOX FAM81A IRGM ACTB MTFR1L IFT140 CCDC134 POLD1 KLHL24 SFXN2 GPR141 ANKRD24 CYRIB NENF RPP38 DENND10 RNF121 TKFC NAAA PRR13 TBC1D5 NELFA ZNF707 NSUN6 LRRFIP2 KANTR GGA1 ATP11A SGCE RTF2 SYCP2L SLC41A2 IKZF4 TSC22D4 ANKRD36B SLC25A26 PTPN2 RACGAP1 MAP2K2 ACTR2 AMZ2 ZNF280C CAMKK2 ACTMAP TMEM116 ACP5 PARP12 EPHB6 METTL8 TNRC18 ZFAND6 SSR2 SMARCA2 ICAM2 AURKA GNB1 SLC7A6 STK33 CD44 IL18 SKA3 NRG2 KRABD4 DHX30 CEP57 MAPK6 TASOR2 ZSCAN12 POLM NBPF19 DDX3X UBE2D2 CCDC24 TEX9 NT5C2 ZNF605 CLHC1 GGA3 ZNF45 MTIF2 AMPD2 LRP4 ADGRD1 SFXN5 UBIAD1 NEMF LGMN ENO1 SIRAL2 ENPP5 TMEM62 ABHD12 ATG7 TRIM69 APOBEC3G FAIM TFDP2 NCALD DGLUCY CAMTA1 RHBDD1 ADPGK TRAF3IP3 LZTR1 ATG13 LEKR1 NME6 ZNF239 TCFL5 NEDD9 PIGG ATXN3 PLEKHA1 RTN3 CERS4 INTS7 VOPP1 ACBD6 CRIP3 DMTF1 TRMT10B XPO1 TMEM150B LTBP3 AP1S2 EVL CEP250 BCS1L CANX AFMID TMEM182 ARID3B PABPC1L DTWD1 STAU1 DBNL CPNE3 ZNF433 THAP3 AIDA G6PC3 UCP2 CFAP70 POMT1 PCSK4 POFUT3
Column: elife-100197-fig5-data1.xlsx-T21_CAvsCtrl-geneSymbol

Genes (221): TROAP ZNF418 TLE4 GSS ENOSF1 PTK2 TRMT10B USP48 PPP2R5C FAM156A CENPL RPS15 TRIM69 SLC30A6 SH3YL1 UTP4 CSPP1 FAM228B RAD51D LOC102723996 BCORL1 MAP3K7CL ANKRD39 PPP6R3 RNF121 TRAPPC2L TSNARE1 ELK4 TSC22D2 ZCCHC7 ZFAND6 MBD6 SLC38A1 DBF4B VPS29 GPHRA ALG8 YY1AP1 XPO6 ENO1 ZNF346 CNOT2 NBPF15 HDHD5 CATSPER2 SELENOI CCDC77 MS4A15 STT3A PSME3IP1 MTIF3 DSE ATP6V1H KIF24 TASOR2 ICOSLG TOMM20 FCMR NDRG4 TCTN1 KCNC4 ZNF484 PARPBP MAGI1 ITIH4 PFKM GAB2 BRME1 PACRGL EXOC2 BTNL9 DMKN FAM78A POLL MCTP1 KANK2 NELFA ZNF254 NPRL2 ARAP2 LOC112694756 IFNGR1 AFF3 SRSF4 SPATS2 PARD3 NPIPB5 MRPS35 ELMOD3 NR4A2 STAG2 DNHD1 TRMT2B PPM1A ZNF655 SV2B KANTR PABIR3 ROBO3 MCU ACSF2 ZNF433 PHF1 WASF1 ELOVL7 ZNF195 IPO11 HNRNPR TRIT1 MINDY1 CCZ1B MRRF ZNG1F EXD2 CLDND1 INO80E ZNF292 TINF2 SMC4 GPR160 MCEE CASP10 CCDC24 TBC1D12 COL19A1 DNAJC4 TBCD ADD1 LYSMD4 INTS4 PGLS GPRASP3 GATAD2A UBXN11 BTRC DYNLL1 MTO1 ACBD6 OPA1 GATD3 TTC13 EIF3H NQO2 PANK4 IMMP1L TTC23 ZNF84 TMEM39B CCND3 FUT8 ASH1L CCDC120 DCUN1D2 ZNF814 ZNF548 N4BP1 TARDBP APOL3 DHRS4L2 KXD1 NPL LARP4 TMEM14B ATG7 SIRT1 PALS2 ADORA2A NMRAL1 IL15 NR1H3 ZNF17 ATM PRSS27 REXO2 CDKN3 TATDN1 TTLL3 C1orf159 MARCHF2 CARMIL2 COMTD1 CEL U2AF2 UROS PGAP2 STAU2 FAM186B AP3M2 YARS1 RABGGTB DRC10 FANCI SQSTM1 NDUFS8 ARPC2 SMC2 MNMIP1 BRD9 SMN1 GPR137 ZNF329 SLC7A6 HBP1 FKRP ZNF708 SLC9A5 SIGIRR MBNL1 LRRC59 IL9R SETD2 NBPF11 ANKRD46 ZNF793 ZNF528 AGFG1 PTPRF DUSP16 ARFGEF2 INO80C TARBP2
Column: elife-100197-fig5-data1.xlsx-D21_CAIFNvsIFN-GeneID

Genes (217): NPL SV2B PABIR3 ZCCHC7 BTRC ZNF17 NPRL2 EXD2 PRSS27 GATAD2A NPIPB5 GPRASP3 SLC7A6 ATG7 ZNF793 MRPS35 YY1AP1 PANK4 TARBP2 ALG8 PFKM AGFG1 VPS29 ANKRD39 SMC4 REXO2 ENOSF1 NBPF11 KCNC4 TTC13 UBXN11 FAM186B TRMT10B MRRF COMTD1 U2AF2 CCZ1B ZNF655 NMRAL1 NDUFS8 ASH1L MTO1 KIF24 CATSPER2 TOMM20 CNOT2 PGAP2 IPO11 PARD3 ROBO3 STAG2 TTLL3 IFNGR1 ZNF292 AFF3 PHF1 ACSF2 SELENOI USP48 MTIF3 ACBD6 ZFAND6 ARAP2 FAM78A SETD2 MS4A15 LYSMD4 MBD6 SPATS2 ZNF433 GPR160 FAM156A IL9R RPS15 CCND3 INTS4 PARPBP IL15 ZNF708 DRC10 NQO2 CDKN3 DNAJC4 TMEM39B CENPL ZNF484 ZNF418 EXOC2 LRRC59 TRAPPC2L SQSTM1 PPM1A CSPP1 NDRG4 TSC22D2 TRIT1 INO80C LARP4 COL19A1 ZNF346 TMEM14B BTNL9 CARMIL2 FKRP SRSF4 TINF2 DCUN1D2 SLC38A1 POLL NBPF15 MINDY1 MAP3K7CL ZNF84 ADORA2A MNMIP1 ITIH4 NELFA GATD3 STT3A TRIM69 PSME3IP1 IMMP1L ZNF548 DYNLL1 N4BP1 TATDN1 UROS TLE4 DMKN TBC1D12 CLDND1 GPHRA HDHD5 C1orf159 WASF1 RAD51D XPO6 DNHD1 RNF121 FCMR PACRGL RABGGTB KANTR SH3YL1 BRD9 AP3M2 CASP10 ENO1 SMC2 ARPC2 MCEE CCDC77 TCTN1 UTP4 SMN1 MAGI1 PTPRF ZNF254 PTK2 BCORL1 YARS1 TASOR2 ZNG1F TROAP CCDC120 SIGIRR MCU ZNF195 ATP6V1H ICOSLG ZNF329 CCDC24 DHRS4L2 SLC9A5 HBP1 TSNARE1 DSE ELK4 DBF4B FUT8 PGLS KANK2 ARFGEF2 APOL3 NR1H3 MBNL1 GPR137 TTC23 SLC30A6 INO80E OPA1 FAM228B ZNF814 GAB2 CEL SIRT1 GSS PPP2R5C MCTP1 DUSP16 TARDBP ANKRD46 ELMOD3 TRMT2B ATM PPP6R3 ADD1 TBCD NR4A2 BRME1 ELOVL7 EIF3H FANCI STAU2 HNRNPR ZNF528 KXD1
Column: elife-100197-fig5-data1.xlsx-D21_CAIFNvsIFN-geneSymbol

Genes (262): TEX264 U2AF1 FANCA SMARCA2 NUP62 GALNT10 ZMYND8 MAPK6 NCALD BCL2L11 MECR ABCC10 PBRM1 IFTAP YAF2 RNF8 EIF4G1 SLC1A4 KCNN4 CXXC5 ANXA4 RABGGTB BNIP2 DNA2 MRPL55 SEPTIN2 OCEL1 DPAGT1 ARMH3 ELMOD3 TRIM27 MBNL1 ZNF257 ZNF43 CARD8 ABL2 WASHC3 CFAP54 ZHX3 ALKBH6 BRAP ZFYVE27 MATCAP1 TMEM165 PABIR3 TBL1XR1 ZNF736 ANKS3 INPP1 DSE REELD1 ARL13B DPH7 PACRGL PYGM MAK CASKIN1 ZGRF1 TVP23C RMDN1 ADIPOR2 DNAH8 ACCS B3GALNT2 PRC1 N4BP2L2 ADAMTS13 ZNF600 PRKAB2 ZNF611 STARD3NL USP54 MROH8 CCND3 DOCK8 L3MBTL1 ZNF655 DCUN1D4 IRF3 NPIPB5 RIC3 TDP1 TRIOBP GPR160 ZNF814 NIBAN3 HSF1 RBM8A ZNF211 SH3GLB1 SLC25A3 ZNF285 POLR3D TRMT11 VAPB COL4A3 ZNF26 SERGEF RPE FAM169A HHLA2 PPP1R12C DNHD1 DOK1 SLC9A5 JKAMP SIN3A PIEZO2 GPHN SLC25A45 APOBEC3F QKI DDX10 TASOR2 TJP2 HMOX2 CALCRL CCDC134 SLC24A1 AGBL2 RCCD1 AMN1 GDPD1 IRF6 PCNX1 DPY30 PATL2 RFFL GTF2IRD2 TXNL1 DEF8 LDLR IRAG2 TPM4 MRPL48 GTF2IRD2B ZNG1E LTN1 C15orf40 SUN1 PPP6R2 MBP MARCHF1 SYCP3 NOD2 GBA1 KNTC1 ERICH1 EIF2B4 STK10 RDH11 CEP57L1 ENTREP2 MPPE1 SIPA1L1 CD44 SLC38A12 ARL17B KANK2 ADCY7 RPL41 METTL15 CSGALNACT2 SH3YL1 FAM228B RELCH SLC35G1 LSM14B PHF12 HPS5 ZCCHC17 CORO1B PFDN4 ZNF724 HDAC5 ST7 CHIT1 P2RX4 CCDC150 ZBTB7B EHMT1 FAHD2A PIP5K1B TEX9 CDPF1 GPALPP1 SMC4 NAB1 ERMAP STRN3 EEF1D PDPK1 SAXO4 D2HGDH NUCB1 RAD51 MYO3B SARS2 WIPF2 HERC3 CHL1 HFE NTAQ1 HERC5 ZNF562 TMCC1 TTC22 HNRNPH1 KDM2A NGFR PCK2 GOLGA3 CAPN12 CNOT2 MED15 UNC119 NDUFB2 MRPL3 CWF19L1 NEMF SMPD4 NR1H3 RNFT1 TRNAU1AP MRPL9 PTPN2 BAIAP2 C19orf12 POU2AF1 ZNF584 ALG8 SPATA18 OGDH WARS1 TLK1 CAPS2 KLHL7 ZEB1 DCTN1 MASTL CREB1 RASA4B KIAA1217 NARF PSME2 PLSCR1 RHBDD1 ANKRD13A NBPF1 EMSY TMEM126A ZNF133 ANKAR IL12RB2 DERL1 DYRK1A R3HCC1L ZNF438 TTC24 AMOTL1 CLEC17A TRIQK
Column: elife-100197-fig5-data1.xlsx-T21_CAIFNvsIFN-GeneID

Genes (262): RPE RCCD1 P2RX4 RASA4B CHL1 NGFR POLR2J3 ALKBH6 BNIP2 ADAMTS13 SMARCA2 GDPD1 DPH7 FAM228B PRKAB2 NUP62 CAPN12 INPP1 CFAP54 TRIQK ALG8 POU2AF1 ERMAP RAD51 TVP23C CASKIN1 NIBAN3 GPALPP1 ARL13B MRPL48 CEP57L1 NAB1 NOD2 MBNL1 PPP1R12C PABIR3 ZNG1E BCL2L11 CXXC5 TMEM165 GBA1 MAK C19orf12 DOK1 MRPL9 GTF2IRD2B DOCK8 ACCS EIF4G1 NEMF NR1H3 NARF TLK1 C15orf40 STK10 MATR3 PACRGL TEX264 RIC3 HDAC5 AMOTL1 HMOX2 IRF3 PCNX1 TBL1XR1 SH3GLB1 ZHX3 OCEL1 QKI MECR VAPB SLC24A1 WIPF2 L3MBTL1 PATL2 ZNF26 SMPD4 DCTN1 ZNF655 PYGM ANKAR STRN3 ELMOD3 ZBTB7B SLC38A12 TTC24 IFTAP TMCC1 ZMYND8 KLHL7 GOLGA3 RBM8A MRPL55 COL4A3 HHLA2 BAIAP2 PBRM1 TRIOBP CDPF1 DYRK1A NCALD RHBDD1 JKAMP MATCAP1 HNRNPH1 DSE CALCRL MPPE1 NTAQ1 KIAA1217 PTPN2 ZNF611 PFDN4 WARS1 DPAGT1 RFFL DERL1 ADCY7 CCDC134 ZNF133 DPY30 AGBL2 RPL41 PIEZO2 ANKS3 REELD1 ZNF285 TEX9 LSM14B SPATA18 ZNF438 HPS5 TRIM27 ARL17B NBPF1 FAHD2A CARD8 CSGALNACT2 CLEC17A ABCC10 MYO3B SMC4 ARMH3 LDLR SIPA1L1 KCNN4 TTC22 SH3YL1 UNC119 SUN1 RELCH CCND3 NDUFB2 MASTL B3GALNT2 PPP6R2 TMEM126A PLSCR1 ANKRD13A AMN1 DNHD1 DCUN1D4 R3HCC1L STARD3NL SLC25A3 BRAP CNOT2 PHF12 ZNF584 TRNAU1AP NPIPB5 ZNF736 KDM2A ZNF600 NUCB1 RMDN1 ZNF562 HSF1 KANK2 TRMT11 SLC25A45 YAF2 LTN1 U2AF1 MBP ADIPOR2 RDH11 MAPK6 EMSY N4BP2L2 CCDC150 SAXO4 FANCA ZNF211 EHMT1 TPM4 SLC9A5 IL12RB2 ABL2 CREB1 CD44 ZCCHC17 KNTC1 IRAG2 EEF1D APOBEC3F SLC35G1 GPHN FAM169A ZEB1 PRC1 ZNF814 DDX10 CHIT1 USP54 TDP1 DNA2 D2HGDH ST7 GTF2IRD2 HERC5 ZFYVE27 ANXA4 TJP2 WASHC3 HERC3 RNF8 ERICH1 SARS2 PDPK1 DNAH8 SYCP3 MED15 ZNF43 GPR160 ZNF257 MROH8 PCK2 POLR3D PSME2 CAPS2 SLC1A4 RNFT1 EIF2B4 OGDH CORO1B PIP5K1B CWF19L1 SERGEF RABGGTB DEF8 TXNL1 ZGRF1 ENTREP2 METTL15 TASOR2 HFE SIN3A GALNT10 IRF6 MRPL3 ZNF724
Column: elife-100197-fig5-data1.xlsx-T21_CAIFNvsIFN-geneSymbol

Genes (280): DCHS1 MED25 FAM186B KRABD4 MBD6 SYNGAP1 FANCA L3MBTL1 TAF6 TRNAU1AP MBNL1 DRC10 ALG8 IP6K2 KCP MCOLN3 MTHFSD WARS1 GPHRA UBE2K KRABD5 ZFAND6 FANCI CELF1 DAG1 NEK11 TCF7L2 WASF1 CCZ1B DNAJC4 HDAC10 SFI1 RPS15 IKZF4 MEF2C SIRT2 RUNX3 SNRPA1 LGALS9B ARHGEF1 C9orf85 MFAP3 DNAJC7 ZNF346 CERS4 PRPSAP2 ARPC2 TBC1D32 NDUFV1 APEX1 IL18BP MVB12A EXOG TMEM214 PPHLN1 EML3 ZFP62 DNHD1 ACSF3 MRPL55 RWDD1 DNAJC24 PSME3IP1 FLOT2 HNRNPH1 GSS SLC27A5 CTDSP2 NMRAL1 UBE2D2 CCDC7 GIGYF2 CEP57L1 CIB2 NUP214 LGMN KANK2 NPIPB5 CD44 SNX3 ACTR2 SLC16A6 ATG13 ZNF573 AP3M2 EIF3H FKBP1A NIPA1 RBMS3 CTBP2 MAPKAPK5 RIDA CCDC14 KCTD21 ZNF133 TTC23 CRTC2 GALK2 GLTP SERPINH1 EZH2 MLH1 NFYC NBPF14 INSL3 MARCHF7 CBS LRTOMT TIMMDC1 TPM4 SKA3 NUGGC GALNT6 BRF1 NDUFS8 EXOC2 PBRM1 AACS ELMOD3 COPS3 LOC102724594 RAP1A CCZ1 XRRA1 TSFM MTFR1L WBP1 SLC16A14 NR1H3 ICOSLG TMEM267 USP53 RIC3 PHACTR4 NNAT CCND3 BAIAP2 TATDN3 CCDC61 RHEB USP48 ZEB1 YAF2 CLDND1 UNC5CL POU2F2 UBE3A TNXB IMMP1L SEC63 FARS2 SH3YL1 GON4L DYNLL1 HNRNPR TFDP2 OPA1 UBR7 UBP1 FPGS IRAK3 SP2 CFAP91 LOC400499 SPIDR BRD9 ANP32E GGA1 ZNF84 SLAMF1 DECR1 YARS1 TRIM27 GATAD2A DRC12 PPP2R2A CCDC120 ANKRD65 NLRP11 ENOX2 ZNF26 PRSS16 TBCD NQO2 RAP1GAP2 ZNF707 MTX2 ATM DOCK8 MLLT10 IL9R HSD17B6 ASCC2 CEL STK33 ENTPD5 PINX1 CD226 SRCAP REXO2 PHF3 CNOT2 NBPF15 POLR1D ZNF10 MCTP1 IFI27L1 KCTD20 TRABD MXI1 FUT8 PALS2 NENF ZNF329 U2AF2 CS CPAP HOOK1 RAB8B PGAP2 PFDN5 IRF3 TARBP2 TSLIG1 ADAM15 ITGA10 ZNF226 ITGAL UQCC1 ZZZ3 EFCAB12 SCAMP5 SDF2 SV2B BCL11B TMEM39B MYL6 FLAD1 LIPT1 RABGGTB ZNF195 ANO6 RPL41 NOL10 TTC31 UBXN8 DGKQ NAAA TTC1 CD70 POM121C DCUN1D2 ZNF548 RHBDD3 PARD3 PFKM FNBP1 MPHOSPH9 ELOC CHEK1 GARNL3 PLAGL1 SMARCA2 STAT2 SEPTIN1 LCP1 NLGN3 BIRC6 BTNL9 PUS7L ANKS3 THBS3 CDC42SE2 RPS6KA3 WDR20 DGKI PTPRF ADAM22 IRAK4 ABL2
Column: elife-100197-fig5-data1.xlsx-D21_CAIFNvsCtrl-GeneID

Genes (276): IL9R TRIM27 RAP1A TBC1D32 SLAMF1 ACTR2 OPA1 NUP214 UBE3A ADAM15 DRC10 C9orf85 ZNF195 MATR3 ELMOD3 NPIPB5 ADAM22 NIPA1 REXO2 SH3YL1 THBS3 LIPT1 ATM TTC1 NLGN3 TTC23 HSD17B6 USP48 INSL3 CRTC2 MRPL55 TMEM214 DCHS1 ENTPD5 CCND3 CFAP91 UQCC1 ANKRD65 APEX1 SKA3 KCTD21 CCDC61 NBPF14 GSS ZNF133 POM121C POLR1D ALG8 IL18BP NUGGC ACSF3 AP3M2 CDC42SE2 NR1H3 MCTP1 PRSS16 TSLIG1 SCAMP5 ENOX2 MLH1 NEK11 RPS6KA3 NBPF15 CD226 DAG1 CIB2 SNRPA1 SLC16A6 ZNF10 CEL PARD3 RAP1GAP2 SIRT2 FLAD1 NENF SLC27A5 NLRP11 CCZ1 RPS15 BCL11B UBXN8 MBD6 COPS3 SERPINH1 USP53 FARS2 UBE2D2 PUS7L NDUFV1 GALK2 YARS1 ZFAND6 CHEK1 RHBDD3 PFKM PHF3 TNXB ZNF226 MYL6 HDAC10 PLAGL1 ZNF329 SRCAP DNAJC24 TMEM39B TATDN3 MFAP3 RBMS3 PSME3IP1 DCUN1D2 UBE2K NMRAL1 CEP57L1 CCZ1B RIDA KANK2 SDF2 ICOSLG DRC12 FLOT2 EXOC2 SEC63 NFYC SPIDR TCF7L2 PFDN5 LOC102724594 SMARCA2 DGKI HOOK1 GARNL3 CCDC7 ATG13 TFDP2 PBRM1 PINX1 BIRC6 SNX3 RAB8B NQO2 FUT8 LGMN WDR20 TTC31 U2AF2 FANCA RWDD1 TRNAU1AP GALNT6 PPHLN1 SFI1 GON4L AACS PGAP2 NDUFS8 CBS CCDC14 ARMCX5-GPRASP2 IRAK4 EZH2 CERS4 BRF1 DNHD1 STK33 ABL2 IRAK3 DNAJC4 MED25 ARPC2 FPGS CNOT2 GGA1 ZNF548 TARBP2 TAF6 RIC3 DOCK8 LGALS9B HNRNPR GIGYF2 DYNLL1 RUNX3 ZEB1 IRF3 IFI27L1 ZNF707 TRABD ITGA10 EFCAB12 ELOC GATAD2A SP2 DGKQ YAF2 TIMMDC1 NNAT FAM186B MTHFSD EIF3H DECR1 SLC16A14 XRRA1 FKBP1A GPHRA CD70 BTNL9 PHACTR4 ASCC2 GLTP IKZF4 MPHOSPH9 MBNL1 MLLT10 UBP1 L3MBTL1 FANCI TBCD HNRNPH1 CELF1 EXOG NOL10 BRD9 NAAA ZFP62 LCP1 CLDND1 ANP32E DNAJC7 CCDC120 TSFM UNC5CL RPL41 ZNF573 CTBP2 ARHGEF1 MVB12A ZNF84 MTFR1L BAIAP2 MEF2C TPM4 POU2F2 PPP2R2A WARS1 ZNF346 PRPSAP2 ITGAL ANKS3 RABGGTB MAPKAPK5 PTPRF CPAP TMEM267 IP6K2 WASF1 KCP CD44 MTX2 SV2B EML3 KRABD4 CTDSP2 CS SYNGAP1 STAT2 IMMP1L KRABD5 MXI1 WBP1 KCTD20 UBR7 ANO6 FNBP1 ZNF26 MCOLN3 RHEB
Column: elife-100197-fig5-data1.xlsx-D21_CAIFNvsCtrl-geneSymbol

Genes (286): ARFGAP2 MCTP2 CCT8 CWF19L1 KCNN1 FER ZNF133 ORMDL3 FLYWCH1 NAP1L1 DAG1 TRAPPC12 TRIM36 PLGLB1 METTL15 TM7SF3 PTPN2 TRNAU1AP TAOK3 CAPS2 DENND10 DGKA RAB5B UBL7 IRAG2 TMEM182 BCORL1 FAM169A GNG2 XNDC1N CYSLTR2 TMEM14B SMARCA2 KCNAB3 CYP2D6 CAMTA1 NCOA7 FKBP7 TVP23C ATG7 G6PC3 SIGLEC6 ZDHHC11 LTN1 PSME3IP1 METTL27 MBP KCNN4 OMA1 CTSC RPS6KA3 LRRC40 C1orf54 C6orf52 PLCH2 ZNF773 ZNF226 PSMD3 TEX9 ZSCAN12 LRRC75B GALNT3 KIAA1217 TOM1L2 IFT80 EEF1D ZNF493 METTL3 PABPC1L TFDP2 MYL6 ERC1 CAPN12 TPGS2 UROS ANKRD36B EBPL CPS1 DNAH8 RDH11 UNC119 ELMOD3 TCF3 ATG13 DMAC2 UTP4 GMFG COA1 MASTL TBC1D15 APOBEC3G UBE3A HYKK TOX2 METTL8 AK2 RNF216 NPL GPHN ZNF383 SIRAL2 TMEM254 CR1 PLEKHG7 JAG2 NDUFAF6 MRPL43 TRIM26 CFAP70 NPLOC4 NUDT7 CCDC134 AK4 AKAP3 RPE GPR160 PTP4A2 NR1H3 WARS1 POLDIP2 ZNF814 FKBP1B PRKAR1A FAM78A FAM90A1 ASAH2B CPM PARPBP CD44 TSGA10 CHD6 CNOT2 SEPTIN11 DRAM1 EXO5 GIGYF2 R3HCC1L DTX3 POLK MRPS2 PRR13 MRPL9 CTSS ZNF195 ZSCAN20 SEMA4A LGALS9B CENPK METAP1 CEP57L1 LTBP3 ST7L MEF2C GLDC NBN XPO6 ITPRID2 TVP23C-CDRT4 ZNF7 KATNA1 SLC9A5 TBC1D5 NDUFS8 SIPA1L1 TMCC1 ZNF146 HMGN1 TNXB ZNF254 ANKAR SMPD4 ZIK1 CD72 SORBS1 MDH1B ABCA10 PPP1R12B FAM229B STK33 GLYATL2 LRRFIP2 ZNF429 CLN6 RASA4B FNTB FANCA AURKA MYO3B LIPT1 DNA2 ZNF320 DAP3 SNRPN VDR CCDC91 ICAM5 CUL1 HMOX2 FAM193B EPHB4 RPS3 BTBD19 ZNF841 ULK4 DTX2 KDM2A ROBO3 KANTR DOCK8 ZBTB21 SFXN2 TASOR2 ACTB BCL2L11 HPS5 STARD3NL BRAP TRIM16 SAXO4 ANKRD24 GOLT1B HELZ2 RMDN1 ZNF565 PKIB DENND1A SPIN1 MROH8 PARP12 ZNF600 TRIM27 RINL MRNIP PABIR3 HDGFL3 NELFA AKT2 GRAP NPIPA6 RTKN U2AF1 ILKAP POFUT2 DCUN1D4 DHODH RCCD1 CYBC1 PHYKPL HNRNPDL PCNX1 NAPB ZBTB7B SMC4 DNHD1 ST7 AKNA TBCEL SPG11 XIAP HARS2 MLH1 PBRM1 SH3TC1 EIF2B4 SEPTIN2 UBE2I ADPGK SEMA4F ZEB1 ZNF285 ETFA FBL RSRC2 CLHC1 RNASET2 JMJD8 ADAMTS6 BORA RHBDD1 ABHD12 USP10 SKA3 OGG1 TPM4 ENTPD6 HLA-DQA1
Column: elife-100197-fig5-data1.xlsx-T21_CAIFNvsCtrl-GeneID

Genes (282): METTL27 ABCA10 TEX9 ITPRID2 TRAPPC12 MCTP2 AK4 IRAG2 DAG1 PTPN2 PPP1R12B FANCA EXO5 HYKK AK2 TVP23C EIF2B4 ZDHHC11 C1orf54 TMEM254 PABPC1L RMDN1 FAM193B GLDC CLHC1 G6PC3 NUDT7 NPL ZNF226 DOCK8 TRIM16 POFUT2 GMFG ASAH2B TRNAU1AP CPM OMA1 FAM229B METTL8 KCNAB3 C6orf52 ZEB1 SIRAL2 FAM90A1 TRIM27 SAXO4 RPS3 GPHN PLGLB1 HARS2 FBL TFDP2 DRAM1 PTP4A2 MLH1 CAPS2 MASTL LRRC40 NAP1L1 DTX3 PARP12 SEMA4A CCT8 RHBDD1 CYBC1 DHODH DTX2 LRRFIP2 DNA2 UROS PSMD3 SPG11 BTBD19 CCDC91 KDM2A EPHB4 ANKRD24 RTKN UNC119 RNF216 ABHD12 JAG2 GALNT3 SFXN2 DNHD1 ZNF133 ARFGAP2 XIAP MRPL43 ZBTB21 FKBP7 HLA-DQA1 ACTB POLDIP2 PRR13 SIGLEC6 ZNF146 DAP3 DNAH8 TBCEL ATG7 RINL BORA ZBTB7B GOLT1B U2AF1 TVP23C-CDRT4 MBP PCNX1 HNRNPDL PLCH2 R3HCC1L KCNN4 EBPL TBC1D5 ZNF195 ERC1 ICAM5 GLYATL2 RCCD1 CD44 POLK FNTB HELZ2 UBE3A ZIK1 NAPB FER LRRC75B TSGA10 SKA3 RNASET2 TOM1L2 SMARCA2 ZNF600 CTSS TAOK3 APOBEC3G NR1H3 ZNF429 ADPGK MYL6 DGKA METTL3 CR1 SNRPN ZNF565 TMEM182 GIGYF2 USP10 MDH1B ST7L NDUFS8 UBL7 HMOX2 TM7SF3 CEP57L1 ZNF773 NCOA7 ULK4 CCDC134 KANTR VDR SORBS1 EEF1D PARPBP CFAP70 TRIM36 SH3TC1 METAP1 PABIR3 TPM4 DENND10 CD72 NDUFAF6 STK33 HDGFL3 RAB5B ZNF493 RASA4B FKBP1B CTSC PRKAR1A TNXB AKAP3 CYP2D6 ZNF814 LIPT1 PSME3IP1 IFT80 LTN1 TPGS2 CWF19L1 ENTPD6 DCUN1D4 NPLOC4 ZSCAN12 ORMDL3 PKIB KIAA1217 ZSCAN20 ATG13 ELMOD3 MRPS2 COA1 FAM78A SIPA1L1 TCF3 TBC1D15 CLN6 RSRC2 ZNF383 TOX2 CAPN12 MYO3B ADAMTS6 BCORL1 MRNIP LGALS9B ANKAR DENND1A SPIN1 TASOR2 SEMA4F WARS1 CHD6 RPS6KA3 ST7 CUL1 NELFA RPE STARD3NL RDH11 METTL15 KCNN1 HPS5 TMCC1 LTBP3 GNG2 UTP4 CENPK JMJD8 GPR160 SMPD4 XPO6 BCL2L11 PHYKPL HMGN1 CNOT2 TRIM26 MROH8 ZNF254 DMAC2 GRAP ETFA PBRM1 AURKA FAM169A KATNA1 SMC4 CPS1 ZNF320 PLEKHG7 OGG1 UBE2I ILKAP AKT2 ZNF285 MRPL9 ZNF7 CAMTA1 FLYWCH1 CYSLTR2 TMEM14B AKNA BRAP SLC9A5 ANKRD36B ZNF841 MEF2C NBN ROBO3
Column: elife-100197-fig5-data1.xlsx-T21_CAIFNvsCtrl-geneSymbol

Genes (121): TPP2 MAP3K10 ZNF213 ANKRD36C KCMF1 SMUG1 NUP214 DYTN SLC25A13 ZNF528 ZNF559 SUGCT RNASEK KCNQ5 NDUFAF6 NMRAL1 ABCC2 HLA-A OAZ3 CD82 DRC10 SLC1A3 IFNAR2-IL10RB POMT1 QTMAN ZNF793 AP3S1 TPTE2 MLH1 NAP1L4 PPHLN1 TOR1AIP1 HEXD POGLUT3 CD44 USP28 EWSR1 APEX1 ZSCAN23 KLHL24 ZEB1 LOC124903372 NCALD GSPT1 C5orf63 MECP2 FCHSD1 TPM4 CRLS1 TRIM27 CREM USP45 GIGYF2 GATAD2A DNA2 CRIM1 HEXA TMEM39A ZNG1E NCSTN UBA2 CIITA ZNF692 MSN DRAM1 STAMBP PFDN5 CLHC1 FAM78A AMOT ATL2 RCSD1 STARD9 DCUN1D4 ZNF239 YY1AP1 BCS1L CYTH1 NIPA1 PLCG2 HSD17B6 ZNF548 STARD3NL C11orf65 IFNGR1 RALGAPA1 TRIM16 HNRNPA2B1 TMCC1 CS CIB2 TBXAS1 PLEKHM1 PIP4K2B CHD1L MEGF11 ZNF226 CCDC102B CDKL3 MAP3K7CL PPP2R3C OBSCN GET1 MYB ZFAND6 GLUD1 CSDE1 DLG4 FLOT2 TNFRSF1A NCOA1 MICAL3 ME3 DECR1 SETD2 MISFA USP13 AUTS2 NUDT7 ZNF345 TRMT2B
Column: elife-100197-fig5-data2.xlsx-NonSIB_T21_CAvsCtrl_MoreINCL-Unnamed_1

Genes (120): ZNF692 APEX1 NDUFAF6 FLOT2 CD44 GSPT1 TRIM16 DECR1 DLG4 CCDC102B UBA2 HEXA STAMBP TRIM27 TOR1AIP1 KCNQ5 DRC10 MYB MAP3K7CL TMCC1 RCSD1 STARD3NL IFNAR2-IL10RB BCS1L ZNF226 CYTH1 STARD9 POGLUT3 SMUG1 NCALD TPTE2 MISFA AUTS2 MSN KCMF1 CHD1L NMRAL1 MICAL3 OAZ3 CSDE1 TPM4 SLC25A13 MEGF11 TPP2 C11orf65 CIITA DYTN EWSR1 TRMT2B KLHL24 PPHLN1 MLH1 HEXD NAP1L4 C5orf63 NCSTN USP13 ZEB1 ZSCAN23 NUDT7 DRAM1 GLUD1 CRIM1 RALGAPA1 ZNF213 PLCG2 QTMAN AP3S1 ZNF528 ZNF345 RNASEK ZFAND6 ATL2 PFDN5 PIP4K2B GIGYF2 MECP2 ME3 GATAD2A NUP214 HLA-A YY1AP1 ZNF559 CDKL3 CS FCHSD1 DCUN1D4 OBSCN HNRNPA2B1 CD82 TNFRSF1A DNA2 AMOT ANKRD36C PLEKHM1 MAP3K10 CRLS1 CIB2 TMEM39A CLHC1 IFNGR1 ZNG1E SETD2 ABCC2 POMT1 ZNF793 CREM TBXAS1 ZNF548 GET1 ZNF239 NCOA1 HSD17B6 NIPA1 SUGCT PPP2R3C USP45 SLC1A3 FAM78A USP28
Column: elife-100197-fig5-data2.xlsx-NonSIB_T21_CAvsCtrl_MoreINCL-Unnamed_2

Genes (131): MMP24OS RAD9B ARL13B ITPR1 GTF2IRD2B SH3GLB1 NCALD TBCD CEP57L1 MAN2A2 SIL1 TARDBP SLC35A3 CSNK1A1 ST6GAL1 NT5C2 DRC4 GLUD1 FRS2 PDIA3 MKRN1 TSN SEPTIN1 LCLAT1 PPHLN1 ANKAR ARMC6 NQO2 SEPTIN2 SPATA9 RNASET2 ZEB1 PSME3IP1 YWHAE ZNF530 SAXO2 RHBDD1 NPIPA6 GOLGA3 CCDC14 APTX HSF1 TPTE2 POM121C UCKL1 ZDHHC6 COPS8 STAT2 SUB1 RAD54L2 C4orf36 GTF2IRD2 NOL3 RPS3 NPLOC4 EIF3H MCRS1 IZUMO4 NAB1 TMOD3 SCLT1 UROS DNAH12 ZNF85 TMEM14B ZNF274 MRPS31 TRIM6 GIGYF2 NAT9 RBM6 ZNF559 TXNL1 DHX30 GET1-SH3BGR NBPF8 YWHAB PCNT SNX10 PCGF1 TGIF1 BCL2 SGCE INO80E RAPGEF3 HDAC9 METAP1 NEDD8 ZMYM5 TTLL7 RTN3 SMARCA2 MTERF4 HYCC1 PEX7 SRGAP2B DECR1 C16orf46 IFI16 FKTN SLC22A1 INVS INTU ZNF438 NEMF PRSS16 DOCK2 PDE8A AKAP1 ZMYM4 RNFT1 IGF2BP3 CCL23 LCOR BUD23 HEXA FCMR UBXN11 CROCC USP28 MRPL48 RFWD3 MPV17 EFHC1 GLT8D2 SIPA1L1 GPATCH8 CCDC7 UBE3A TRAF2 PBX3
Column: elife-100197-fig5-data2.xlsx-NonSIB_T21_CAvsCtrl_MoreSKIP-GeneID

Genes (130): INO80E EIF3H BCL2 YWHAB RBM6 ARMC6 DHX30 SCLT1 BUD23 RPS3 TXNL1 SEPTIN1 UBE3A RAPGEF3 PSME3IP1 COPS8 RTN3 MTERF4 IFI16 HEXA ITPR1 PPHLN1 NBPF8 ZNF85 IZUMO4 GTF2IRD2B DOCK2 ZEB1 GLT8D2 SMARCA2 METAP1 MCRS1 ANKAR EFHC1 TBCD UROS TPTE2 DNAH12 MRPS31 RAD9B MRPL48 SRGAP2B C4orf36 SLC22A1 C16orf46 ZMYM5 SLC35A3 SPATA9 LCLAT1 NAT9 SAXO2 LCOR PCGF1 TARDBP ARL13B ZNF438 NOL3 TMEM14B HSF1 STAT2 GLUD1 GOLGA3 IGF2BP3 RFWD3 DECR1 RHBDD1 FKTN TMOD3 MPV17 TTLL7 TSN APTX DRC4 PBX3 CCL23 FRS2 GTF2IRD2 SIL1 GET1-SH3BGR NT5C2 PDIA3 TGIF1 CROCC UBXN11 AKAP1 CEP57L1 TRAF2 NPLOC4 PEX7 USP28 INVS SIPA1L1 SEPTIN2 RAD54L2 SUB1 CCDC14 MAN2A2 UCKL1 PRSS16 MKRN1 MMP24OS RNFT1 ZMYM4 NCALD CCDC7 ST6GAL1 ZNF559 SH3GLB1 SNX10 NEDD8 POM121C GPATCH8 PDE8A NQO2 CSNK1A1 ZNF274 PCNT ZNF530 HYCC1 HDAC9 TRIM6 NAB1 FCMR ZDHHC6 SGCE NEMF GIGYF2 INTU YWHAE RNASET2
Column: elife-100197-fig5-data2.xlsx-NonSIB_T21_CAvsCtrl_MoreSKIP-geneSymbol

Genes (115): CLCN5 DNAI4 RABGEF1 DNAH8 TFG KRIT1 C11orf65 SPAG6 FUS SNX29 PER1 ANKRD10 ZNF138 EXOG ACADM SIRAL2 AKT2 NIT2 HNRNPH1 CDC42SE2 FAM228B ZSCAN20 RIF1 NPIPB12 ZBTB7B CCDC32 ATXN3 HNRNPA2B1 GLT8D2 PILRB SDCCAG8 CNOT2 PHGDH POMP TEX14 TBC1D5 COPS8 LCLAT1 RBFOX2 EIF3M TRIM69 ZNF573 TSNAXIP1 ANKRD36 CDKL3 CDHR1 TULP2 IRAG2 EIF2B5 ATP1A3 DEF6 FLOT2 GNB1 RGS22 SLFN13 SETD2 SLC25A26 STARD3NL ANXA2 COQ2 UBAC2 PIAS1 KCMF1 FTCDNL1 RHOH INPP1 AMMECR1L SGCE PEX11G DYRK4 GAA TPM4 MYNN PACRGL FNBP1 CLEC7A RBM39 ZNF418 TMEM44 COL9A2 BCL2L11 GARS1 LMAN2L WIZ ACAT1 PFKM DYNLL1 DEPDC1B C10orf143 ZNF7 GBA1 ZFAND6 PANX2 CTIF PAQR3 RTRAF CCDC88A TRIQK PRUNE1 ZNF43 TBL1XR1 CANX TM7SF3 TGIF1 CD163L1 NEMF CS PBX3 IQCE KLC1 POLR2A ABITRAM GLUD1 RAD17 RAD9B
Column: elife-100197-fig5-data2.xlsx-SIB_T21_CAvsCtrl_24h_MoreINCL-GeneID; elife-100197-fig5-data2.xlsx-SIB_T21_CAvsCtrl_24h_MoreINCL-geneSymbol

Genes (105): REV1 SPATA6L TPP2 SETD9 ZNF655 PPIH AGBL3 MUTYH SHF ZNF446 SS18 MTO1 CACNB2 LTBP4 ZNF138 MRPL48 U2AF1L4 ZCCHC7 DBI CSTPP1 UGGT1 IFT140 NPIPB5 POLR2E IPO11 PALS2 SLC4A8 NBPF12 LPIN2 CEP57L1 SIPA1L1 TEX264 SNX14 COL4A3 LCP1 SGCE IKBKE CR1 GORASP1 FAM120AOS LST1 GBF1 KMT2E LUC7L3 DYNLL1 LRRFIP1 HERC1 FAM193B STIL PTPRO PAK1 AAK1 NINL PSME3IP1 BBC3 HDAC9 TBC1D5 RHOT1 GPRASP3 ZHX3 HBP1 PGAP2 ERLEC1 MRPL55 RAPGEFL1 SRP68 MAPK6 DNAJB14 DTX2 DNAH6 RPL13A PIGT MYO6 BMP1 HPCAL4 PRPSAP2 RPS19 TBCD ZNF223 UBE3A DYRK1A PKIB MBOAT2 DZANK1 ZNF573 CFAP54 FANCI DNAJC4 TCEA1 ZNF43 PAPLN NRG4 SSR2 TSLIG1 ANKIB1 IFI44L DUSP4 THAP12 SV2B C14orf93 BUD23 RAPGEF1 TMEM91 NEK6 AKAP3
Column: elife-100197-fig5-data2.xlsx-SIB_T21_CAvsCtrl_24h_MoreSKIP-GeneID; elife-100197-fig5-data2.xlsx-SIB_T21_CAvsCtrl_24h_MoreSKIP-geneSymbol

Paper: PMC11810109 (part 5 of 5)
